Paper: PMC11556836
Gene lists read by software from the paper's tables and supplementary files (Rummagene). Names were converted to human gene symbols, whatever the organism studied; row order is not kept.

Column: po-8-e2300230.nxml-TABLE_2-Gene
Genes (8): AGR2, FAT1, FOLH1, HOXB13, KLK2, KLK3, STEAP2, TMPRSS2
